Paper: PMC13562334
Gene lists read by software from the paper's tables and supplementary files (Rummagene). Names were converted to human gene symbols, whatever the organism studied; row order is not kept.

Column: 41999_2026_1501_MOESM1_ESM.docx-3-Search_ID
Genes (13): PSMD1, RPS13, RPS15, RPS16, RPS17, RPS18, RPS19, RPS20, RPS21, RPS23, RPS24, RPS25, RPS5
